Paper: PMC9886283 (part 85 of 238)
Gene lists read by software from the paper's tables and supplementary files (Rummagene). Names were converted to human gene symbols, whatever the organism studied; row order is not kept.

Column: Table1.XLSX-target_module_dn_symbol-Unnamed_33
Caption: Click here for additional data file
Genes (2251): AAK1 AAMDC AAR2 AARS1 AATF ABCA3 ABCA5 ABCC10 ABCE1 ABCF1 ABCG4 ABHD5 ABHD8 ABL1 ABT1 ACACA ACAN ACAT2 ACD ACE ACKR4 ACLY ACOT9 ACOX3 ACP5 ACSL5 ACTMAP ACTN3 ACTN4 ACTR10 ACTR1B ACTR2 ACTR5 ACTR6 ACVR1 ACVRL1 ADA2 ADAM10 ADAM11 ADAM17 ADAM9 ADAP2 ADCY7 ADD2 ADGRB3 ADH5 ADI1 ADO ADORA1 ADTRP AFG3L2 AFTPH AGAP1 AGAP2 AGER AGFG2 AGPAT4 AGPS AHNAK AHSA1 AIM2 AIMP2 AJAP1 AK1 AK2 AK5 AKAP10 AKAP7 AKIRIN1 AKR1B1 AKR7A2 AKT1 AKT3 ALDH1A2 ALDH1B1 ALDH3B1 ALDH7A1 ALDH9A1 ALDOA ALG3 ALKBH1 AMD1 AMPD2 AMPH ANAPC13 ANKHD1 ANKMY1 ANO2 ANP32A ANP32B ANP32E ANXA2 ANXA7 AOC2 AP1M2 AP2S1 AP3B2 AP4E1 AP4S1 AP5Z1 APBB1IP APH1A APH1B APOBEC3G APOBR APOC1 APOL3 APPBP2 APPL1 APRT ARAF ARF5 ARFGAP1 ARFGAP3 ARFIP2 ARHGAP1 ARHGAP11A ARHGAP33 ARHGAP35 ARHGEF10L ARL1 ARL2 ARL2BP ARL4A ARL4C ARL6IP1 ARL6IP4 ARL6IP5 ARMCX1 ARMCX4 ARMCX6 ARNT2 ARPC1B ARPC4 ARPP19 ARRB2 ARSA ARSB ARSF ASCL1 ASF1B ASGR1 ASMTL ASPM ASS1 ATAD5 ATF1 ATF3 ATF5 ATF6 ATG4B ATIC ATMIN ATOX1 ATP10B ATP11B ATP1B1 ATP2A3 ATP2B1 ATP2B2 ATP2B3 ATP5F1A ATP5F1D ATP5F1E ATP5IF1 ATP5MF ATP5PB ATP6AP2 ATP6V0B ATP6V0E2 ATP6V1D ATP8A2 ATP8B2 ATPAF2 ATR ATXN2L ATXN7L3B AURKA AURKAIP1 AZGP1 AZIN1 B3GALT2 B3GAT1 B4GALT2 B4GALT3 B4GALT7 B4GAT1 B9D2 BACE2 BAG3 BAIAP2 BBOX1 BBS9 BCCIP BCL11A BCL2L11 BCL7B BCL7C BCLAF1 BECN1 BEST1 BHMT2 BICDL1 BIN1 BIRC5 BLCAP BLVRA BMERB1 BMI1 BMP5 BMS1 BNIP3 BNIP3L BOP1 BPHL BRD3 BRD3OS BRD4 BRD8 BRIX1 BRSK2 BSN BTBD1 BTBD3 BTD BTG2 BUB1B BUD23 BYSL C19orf53 C1QA C1orf174 C1orf216 C1orf54 C2CD3 C2CD5 C3orf52 C7 C8orf33 CA10 CAB39 CAB39L CABIN1 CACNB3 CACNG3 CACNG4 CAD CALCOCO2 CALD1 CALM3 CALU CALY CAMK1D CAMK2B CAMK4 CAMLG CAMSAP2 CANT1 CAP1 CAPN1 CAPN11 CAPNS1 CAPZA1 CAPZA2 CARD8 CARHSP1 CARS1 CASK CASP5 CASP7 CASS4 CAST CAT CAV1 CBR4 CBX3 CBX5 CCDC134 CCDC186 CCDC25 CCDC28A CCDC28B CCDC86 CCDC9 CCK CCL8 CCNA2 CCNB1 CCNB2 CCNC CCND1 CCNE1 CCNG1 CCNH CCNL1 CCT3 CCT5 CCT6A CCT7 CD164 CD1A CD1D CD226 CD320 CD52 CD7 CD81 CDC123 CDC20 CDC25A CDC25B CDC25C CDC34 CDC37 CDC42 CDC42EP3 CDC45 CDC6 CDCA4 CDCA8 CDH2 CDH5 CDK1 CDK19 CDK2 CDK2AP2 CDK3 CDK4 CDK7 CDKN1A CDKN1B CDKN2A CDKN2AIP CDKN3 CEBPZ CEMIP2 CENPA CENPF CENPI CENPQ CENPU CEP135 CEP164 CEP170B CEP192 CEP250 CEP55 CEP57 CEPT1 CERS4 CETN3 CFAP410 CFAP44 CFAP46 CHEK2 CHERP CHMP4A CHMP6 CHORDC1 CHRNA10 CHST1 CHST15 CHUK CIB1 CIDEA CIT CIZ1 CKAP4 CKS2 CLEC10A CLEC1A CLEC5A CLIC1 CLIC4 CLMN CLPB CLSTN1 CLTA CLTB CLTC CLUH CMC2 CMTM6 CNDP2 CNGA1 CNKSR1 CNNM2 CNNM4 CNOT6 CNR2 CNTN2 CNTRL COA1 COASY COG2 COG4 COL8A2 COLQ COMMD4 COMMD9 COPA COPE COPS6 COPS7A COPS7B COPS8 COPZ1 COQ2 COQ4 COQ7 CORIN CORO1A COTL1 COX15 COX17 COX4I1 COX7A2 COX8A COXFA4L2 CPE CPNE3 CPNE6 CPSF6 CRABP2 CREB1 CREB3L1 CRELD1 CRHR1 CRK CRKL CRTAP CRYM CRYZ CSAD CSF1R CSK CSNK1A1 CSRP1 CSTF1 CTBP1 CTCF CTDP1 CTDSP2 CTNNA1 CTNNAL1 CTNNB1 CTNNBIP1 CTNND1 CTNS CTPS1 CTSD CTSF CTSL CTSS CUL9 CWC25 CYB5R2 CYBC1 CYC1 CYCS CYP19A1 CYP26B1 CYP2E1 CYP2R1 CYP4F11 CYTH1 DAG1 DAGLA DAP3 DAPP1 DARS1 DAXX DAZAP1 DBN1 DCAF15 DCK DCP2 DCPS DCTD DCTN5 DCTPP1 DDB1 DDIT3 DDIT4 DDT DDX10 DDX18 DDX23 DDX24 DDX39A DDX50 DDX56 DDX60 DEAF1 DECR1 DELE1 DENND1B DENND1C DENND2A DENND3 DENND5A DENND5B DENND6B DENR DEPTOR DFFA DGCR2 DGKA DGUOK DHFR DHRS7 DHRS9 DHX15 DHX32 DHX38 DHX8 DIAPH1 DIPK1A DLD DLG3 DLGAP5 DLK2 DNA2 DNAAF5 DNAH6 DNAJA1 DNAJA3 DNAJB1 DNAJC17 DNAJC22 DNAJC28 DNASE2 DNM1 DNM1L DNMBP DNMT3A DNTTIP2 DOC2A DOHH DOK3 DOLK DONSON DPF3 DPH2 DPM3 DPP4 DPT DPYSL2 DRAP1 DSCC1 DSG1 DTWD1 DUOX1 DUSP11 DUSP14 DUSP3 DYNC1I2 DYNC2I1 DYNLT3 E4F1 EBNA1BP2 EBP ECH1 ECHS1 ECI1 ECSIT ECT2 EDF1 EDN3 EEF1D EEIG1 EFNA4 EFNA5 EFR3A EGFL6 EGFR EGLN3 EHD2 EHMT2 EIF2AK3 EIF2B4 EIF2S1 EIF2S2 EIF3K EIF4A1 EIF4EBP1 EIF4EBP2 EIF4ENIF1 EIF4H EIF5 EIF5A2 EIF6 ELAC2 ELAVL4 ELF4 ELK4 ELOVL1 ELOVL5 EMC8 EML3 EMP1 EMP3 EN1 ENDOG ENDOU ENOPH1 ENOSF1 ENOX2 ENTREP1 ENY2 EP400 EPB41L1 EPB41L2 EPB41L4B EPHA4 EPHB6 EPRS1 ERBB2 ERG28 ERI3 ERLIN1 ERN1 ERO1A ERO1B ESD ESM1 ESR2 ESRP1 ESYT1 ETFB ETV3 ETV7 EXOSC5 EXOSC8 EXOSC9 EXT1 EXTL3 EZH2 FABP5 FAF2 FAH FAM110B FAM131B FAM168B FAM20B FAM216A FAM8A1 FARP1 FASTK FAT1 FBN1 FBXL5 FBXO22 FBXO34 FBXO40 FBXO42 FBXO46 FBXO7 FCER1A FCGR2B FCGR2C FCMR FCN3 FERMT1 FFAR3 FGF13 FGFBP1 FHL2 FIBP FICD FILIP1L FIS1 FKBP10 FKBP3 FKBP4 FLAD1 FLOT1 FLT3LG FLT4 FMNL1 FNTA FOLR3 FOXC2 FOXD2 FOXM1 FOXO3 FOXRED2 FPGT FRS3 FRYL FSTL1 FTSJ1 FUBP3 FUCA1 FUS FUT1 FXYD7 FYN FZD3 FZD4 FZD9 FZR1 G3BP1 G6PD GABPB1 GABRA4 GABRD GABRG2 GABRG3 GAL3ST4 GALE GALNT2 GALNT7 GAS1 GATA2 GATD3 GBX2 GCAT GDF10 GDPD2 GEMIN6 GFPT1 GFUS GGA1 GGA3 GGCX GGNBP2 GID4 GIMAP4 GINS2 GIPC1 GJA1 GJA5 GLB1L GLB1L2 GLDC GLOD4 GLRX GLRX3 GLRX5 GLYAT GMEB1 GMNN GNAI2 GNAI3 GNAS GNB1L GNB5 GNG13 GNPDA1 GOLGA5 GORASP2 GPAA1 GPATCH3 GPBP1L1 GPI GPLD1 GPR3 GPR37L1 GPR4 GPR63 GPSM3 GPX4 GRB7 GRIA1 GRIA3 GRIK1 GRIK5 GRM3 GRN GRSF1 GRWD1 GSDMB GSE1 GSK3B GSS GSTA3 GSTZ1 GTF2A2 GTF2E2 GTF2F1 GTPBP2 GTPBP3 GTPBP8 GTSE1 GUCY1B1 GUSB H1-2 H1-3 H2AC18 H2AC25 H2AZ1 H2BC12 H2BC21 H2BC9 HACD2 HADH HAND2 HAPLN2 HARS1 HARS2 HAS2 HAT1 HAUS3 HAUS4 HBP1 HCFC1 HCLS1 HDAC1 HDAC5 HDDC2 HEATR1 HECTD3 HEG1 HERC3 HEXB HGH1 HIF1A HIF3A HIGD1B HILPDA HIRIP3 HK3 HLA-C HLTF HMG20B HMGB2 HMGCS1 HMGN5 HMMR HMOX1 HMOX2 HNRNPA3 HNRNPAB HNRNPDL HNRNPM HNRNPUL1 HOMER3 HOXA10 HOXA3 HOXA4 HOXB2 HOXC4 HPCA HPN HPRT1 HS2ST1 HSD11B2 HSD17B10 HSD17B12 HSDL2 HSP90AA1 HSP90B1 HSPA8 HSPB1 HSPD1 HSPE1 HTATIP2 HTATSF1 HYAL1 IARS2 ICA1 ICAM3 ICAM5 ICMT IDH3A IDH3B IDI1 IER2 IFITM2 IFNAR1 IFRD2 IFT122 IFT70A IFT74 IGF2R IGFBP4 IGSF9B IL10RA IL18RAP IL1B IL36R IL3RA IL6ST IL7 ILK IMPA2 IMPACT INA INAVA INHBB INPP1 INSIG1 INSM1 INTS15 INTS5 INTS7 IP6K1 IPO13 IPO5 IQGAP1 IQSEC3 IRAK1 IRF1 IRX4 ITCH ITGB1BP1 ITGB3BP ITIH2 ITIH5 ITPR3 ITSN2 JADE1 JADE2 JAG1 JCAD JMJD4 JMJD6 JPT1 KALRN KANK2 KANSL2 KATNB1 KATNIP KBTBD2 KCNC4 KCNH6 KCNJ6 KCNK12 KCNN4 KCTD13 KCTD14 KCTD9 KDELR2 KDM1A KDM2A KDM6A KDR KEAP1 KHNYN KIAA0319 KIAA0513 KIAA0930 KIDINS220 KIF11 KIF14 KIF15 KIF1C KIF20A KIF21B KIF2C KIF3C KIF4A KIF5B KIFC1 KIRREL1 KLF5 KLF8 KLHL2 KLHL24 KLRF1 KPNA2 KRT19 KRT32 KRT7 KRT9 KTN1 KYAT1 L3MBTL1 LAIR1 LAMTOR2 LANCL1 LAPTM4B LBR LCK LDB1 LDHB LGALS1 LGALS3BP LGALS8 LGALSL LGI1 LGMN LIG1 LILRA3 LIMS1 LIMS2 LIN7A LIN7B LMBR1L LMNB1 LMNB2 LMO4 LPGAT1 LPP LRP10 LRP1B LRPAP1 LRRC17 LRRC32 LRRC59 LRRC8B LRRC8D LRRC8E LRRN3 LRRTM4 LSG1 LSM1 LSM2 LSM3 LSM5 LSR LST1 LTBP2 LTBP3 LY6H LYPLA1 LYRM1 MAD2L1 MAD2L1BP MAGOHB MAGT1 MAN1A1 MAN2A1 MAOA MAP1B MAP1LC3B MAP2K2 MAP2K3 MAP3K13 MAP3K4 MAP3K8 MAP4K1 MAPK10 MAPK11 MAPK6 MAPK8IP2 MAPK9 MAPRE2 MARF1 MAST2 MAST3 MAT2A MAZ MBD4 MBNL1 MBOAT7 MBTD1 MCM10 MCM2 MCM3 MCM4 MCM5 MCM6 MCM7 MCTS1 MCUB MDM4 ME2 MEAK7 MECP2 MED15 MED18 MED27 MEGF8 MEIS1 MEIS2 MEN1 MEST METAP1 METRN METTL1 METTL2B METTL8 MFAP3 MFAP5 MFSD1 MGAT2 MGST2 MICAL2 MICALL1 MICB MICU2 MID1 MID2 MIER2 MIF MINDY2 MIS12 MIS18A MISP MKNK1 MKRN2 MKS1 MLEC MLF1 MLH1 MMP2 MMP24 MMP27 MMP3 MNS1 MOBP MOCS1 MPHOSPH10 MPP2 MPST MPZL1 MR1 MRM2 MRPL12 MRPL13 MRPL16 MRPL17 MRPL19 MRPL2 MRPL20 MRPL23 MRPL24 MRPL28 MRPL3 MRPL33 MRPL34 MRPS11 MRPS16 MRPS18A MRPS28 MRPS30 MRPS7 MS4A2 MSH2 MSL1 MSN MSR1 MSRB2 MST1 MT1F MTAP MTCH2 MTG1 MTHFD2 MTHFSD MTIF2 MTMR2 MTMR4 MTX2 MXD3 MXRA7 MYCBP MYCT1 MYF5 MYL12A MYO1D MYO9A MYOM1 N4BP1 N4BP3 NAA15 NAA16 NAGA NAGLU NAIP NAMPT NANS NAPG NARF NASP NAT10 NAT9 NBN NCAN NCAPG NCAPH NCDN NCF2 NCF4 NCK1 NCOA4 NCSTN NDC1 NDRG1 NDRG2 NDRG3 NDUFA1 NDUFA10 NDUFA3 NDUFA6 NDUFA9 NDUFB11 NDUFB7 NDUFS3 NDUFS8 NEDD4L NEIL3 NEK11 NEK2 NEK9 NENF NET1 NF2 NFATC2IP NFIX NFKBIA NFYB NGF NGFR NHEJ1 NHP2 NIN NIPAL3 NIPBL NIPSNAP1 NISCH NIT1 NIT2 NKRF NLRP2 NMD3 NME4 NME7 NMNAT2 NOAZFP NOCT NOL9 NOLC1 NOP16 NOP2 NOSIP NOX4 NPAT NPC1 NPDC1 NPEPL1 NPL NPR1 NPRL2 NPTX2 NPY NR2C2 NR2F2 NR2F6 NR4A3 NRAS NRDC NRIP1 NSDHL NSG2 NSMCE4A NSMF NT5DC2 NT5M NTHL1 NUDCD3 NUDT11 NUDT18 NUMA1 NUP155 NUP160 NUP37 NUP43 NUP54 NUP62 NUP85 NUP88 NUSAP1 NVL NXF3 OCEL1 OCRL OIP5 OLFML1 OPA1 OR10H3 OR12D3 ORC2 ORC6 OSBP2 OSBPL10 OSBPL11 OSGIN1 OTUB2 OXA1L OXLD1 OXSR1 P3H1 P4HA2 PA2G4 PACC1 PACS1 PACS2 PACSIN2 PAFAH1B3 PAK5 PAPOLA PAQR3 PAQR6 PARM1 PARP1 PARP11 PARP16 PARP2 PARP8 PATZ1 PAWR PAX8 PBX1 PCBD1 PCBP4 PCCB PCDHA9 PCGF2 PCLAF PCM1 PCMT1 PCNA PCSK6 PCYOX1L PCYT1A PDCD1LG2 PDCD6 PDE1A PDE2A PDE6B PDE7B PDE8A PDGFRA PDHB PDHX PDIA4 PDIA5 PDLIM2 PDPN PDPR PDZRN4 PEG10 PER1 PEX5 PFKM PFN1 PGAM1 PGAP2 PGLS PGM1 PGM5 PGPEP1 PGRMC1 PHB1 PHF24 PHGDH PHKA2 PHKB PHLDA3 PHYH PI4K2A PIAS3 PIDD1 PIGB PIGF PIGG PIGP PIGQ PIK3C2B PIM2 PIN1 PIP4K2B PITX2 PKD1 PKD2 PKP3 PLA2G3 PLA2G4A PLA2G4C PLA2G5 PLAAT4 PLCG1 PLEKHA5 PLEKHF1 PLEKHH3 PLEKHM1 PLEKHM2 PLIN3 PLK1 PLPP2 PLPPR4 PLS3 PLSCR3 PLSCR4 PLXNA3 PLXNB2 PLXNB3 PLXNC1 PMEPA1 PMF1 PMPCA PMS1 PNISR PNKP PNMA1 PNMA2 PNP POFUT2 POLD1 POLDIP3 POLE POLE2 POLE3 POLG2 POLR2A POLR2I POLR3K POMT2 POP7 POPDC2 POT1 POU2F2 POU3F3 PPA1 PPARA PPCS PPDPF PPIA PPIB PPIC PPIE PPIF PPIP5K1 PPM1D PPM1H PPP1R10 PPP1R12B PPP1R13L PPP1R26 PPP1R3A PPP1R8 PPP2R2A PPP2R3C PPP2R5B PPP2R5E PPRC1 PRAF2 PRDM10 PRDM2 PRDX1 PRDX4 PREB PRICKLE3 PRIM1 PRIM2 PRKAB1 PRKACA PRKCD PRKCG PRKD2 PRKG1 PRKX PRMT5 PRMT7 PROCR PRODH PROM1 PROZ PRPF39 PRPF4 PRR14 PRR3 PRR7 PRRC2B PRSS16 PRSS21 PRSS22 PRSS23 PRUNE1 PRUNE2 PRX PSAP PSD PSEN1 PSG2 PSIP1 PSMA1 PSMA3 PSMB10 PSMB2 PSMB3 PSMB5 PSMB6 PSMB7 PSMB8 PSMB9 PSMD10 PSMD8 PSMD9 PSME1 PSME2 PSMG1 PSTPIP1 PSTPIP2 PTDSS1 PTGER3 PTGES2 PTGIR PTK2 PTP4A2 PTPA PTPN12 PTPN9 PTPRCAP PTPRF PTPRH PTPRK PTPRT PTPRU PTPRZ1 PUF60 PUM2 PUS7 PVALB PWP1 PXDC1 PXMP2 PYCR1 PYGL PYGO1 QPCT QRICH1 RAB11A RAB27A RAB33A RAB4B RAB6B RAB8A RAB8B RACGAP1 RAD51AP1 RAD51B RAE1 RAF1 RALA RALB RALYL RAMP1 RAN RANBP17 RANBP2 RANGAP1 RAP1GDS1 RAP2B RASA3 RASL10A RASL12 RASSF1 RBBP4 RBBP7 RBM14 RBM15 RBM23 RBM25 RBM28 RBM34 RBM41 RBM42 RBM5 RBMS2 RBMS3 RBPJ RBX1 RCHY1 RDH11 RECQL RECQL4 REEP5 RESF1 RETREG3 REV3L REXO2 RFC2 RFC3 RFC4 RFK RFNG RFPL2 RFX7 RGCC RGL2 RGP1 RGS11 RGS14 RHBDL1 RHBG RHEB RHOA RHOC RIC3 RIDA RIF1 RIN1 RIT1 RNASEH2A RND2 RND3 RNF10 RNF115 RNF40 RNFT1 RNH1 RNMT RNPEPL1 RNPS1 ROBO1 ROCK1 ROGDI ROR1 RPA1 RPA2 RPA3 RPIA RPL10 RPL11 RPL13A RPL15 RPL18 RPL19 RPL23A RPL24 RPL27 RPL29 RPL30 RPL31 RPL32 RPL34 RPL35A RPL36AL RPL37A RPL38 RPL4 RPP14 RPP38 RPS12 RPS13 RPS14 RPS15A RPS20 RPS23 RPS24 RPS27 RPS3A RPS4Y1 RPS6 RPS6KA1 RPS6KA5 RPSA RRM1 RRM2 RRP1 RRP12 RRP1B RRP7A RRP9 RSAD1 RTN2 RTN3 RTRAF RUNX2 RUVBL1 RUVBL2 RXYLT1 S100A13 S100A6 S1PR5 SAC3D1 SACM1L SAMD4A SAMD9 SAP30 SART1 SART3 SASH1 SBNO1 SBSPON SCAF8 SCAMP2 SCAND1 SCAPER SCARB1 SCCPDH SCGB1D2 SCGN SCML1 SCN2B SCN4A SCN8A SCNN1B SCNN1D SCP2 SCRN1 SDC1 SDF2L1 SDHB SEC13 SEC14L5 SEC23A SEC61A1 SECISBP2L SEMA4F SERBP1 SERGEF SERINC1 SERPINB1 SERPINB5 SERPINB6 SERPINE1 SERPINH1 SERTAD2 SETD2 SETD3 SETX SEZ6L SF3A3 SF3B3 SFPQ SFRP5 SFT2D2 SFXN1 SFXN3 SGCA SGCG SGSH SH2B2 SH2D2A SH2D3A SH3BGRL SH3BP2 SH3BP5 SHB SHLD2 SHMT2 SHOC2 SIDT2 SIGLEC9 SIT1 SKA1 SKI SKIC2 SKIC8 SLC11A1 SLC11A2 SLC17A6 SLC19A2 SLC1A1 SLC1A6 SLC20A1 SLC22A17 SLC22A5 SLC24A1 SLC25A15 SLC25A23 SLC25A28 SLC25A46 SLC25A5 SLC26A2 SLC2A4RG SLC2A8 SLC31A1 SLC35A1 SLC35B1 SLC35E2B SLC35F2 SLC37A4 SLC38A12 SLC38A2 SLC39A8 SLC47A1 SLC52A1 SLC5A1 SLC7A4 SLC7A5 SLC8A2 SLC9A2 SLC9A5 SLC9A7 SLC9A8 SLC9D1 SLCO2A1 SLCO3A1 SLF2 SLITRK2 SLK SMARCA2 SMARCA4 SMARCC1 SMARCD2 SMC2 SMC3 SMC4 SMG6 SMG9 SMIM8 SMO SNAPC1 SNAPC5 SNCAIP SNF8 SNRNP200 SNRNP25 SNRNP40 SNRNP70 SNRPB SNRPE SNRPF SNRPN SNW1 SNX13 SNX27 SNX6 SNX7 SOCS2 SORBS1 SORBS3 SOWAHC SOX15 SOX4 SP4 SPA17 SPAG16 SPAG5 SPAG7 SPATA2 SPC25 SPCS1 SPDEF SPDL1 SPG21 SPI1 SPON2 SPRED2 SPRING1 SPRY2 SPTAN1 SPTLC2 SQSTM1 SRD5A1 SRM SRP54 SRPX SRRM1 SRRM2 SRSF3 SRSF5 SRSF7 SSBP1 SSNA1 SSRP1 ST6GALNAC2 STAB1 STAC STAG1 STAM2 STAMBP STARD5 STAU2 STC1 STK10 STK25 STK26 STK38 STK4 STMN1 STMN3 STOML2 STRADA STRAP STRN4 STT3A STUB1 STX10 STX4 STXBP5L SUCLG2 SUPT16H SUPT6H SUPV3L1 SURF2 SUV39H1 SYN1 SYNDIG1 SYNGR2 SYNRG SYPL1 SYT13 SYT5 TAB2 TACC3 TAF12 TAF1C TAOK2 TARBP1 TAS2R16 TASP1 TAX1BP3 TBC1D1 TBC1D4 TBC1D5 TBC1D8B TBCB TBCD TBL3 TBP TCEAL4 TCERG1 TCF12 TCF15 TCF25 TCFL5 TCP1 TCP11L1 TCTN3 TDP1 TEAD3 TEFM TENT5C TERF2IP TES TESC TESK1 TFAP2C TFCP2L1 TFDP1 TFPI2 TFR2 THAP11 THBS1 THBS3 THNSL2 THOC5 THOC6 THRA THSD7A THTPA THUMPD1 THUMPD2 TIA1 TIMCC TIMELESS TIMM10 TIMM17A TIMM9 TIMP1 TINF2 TIPIN TIPRL TK1 TKT TLE1 TLE5 TLK1 TLN2 TLR6 TM9SF2 TM9SF3 TMBIM1 TMED10 TMED2 TMEM100 TMEM109 TMEM11 TMEM126B TMEM135 TMEM147 TMEM161A TMEM183A TMEM243 TMEM248 TMEM258 TMEM259 TMEM33 TMEM47 TMEM50A TMEM97 TMPO TMUB2 TMX1 TMX4 TNF TNFRSF10B TNFRSF10C TNFRSF11A TNFRSF21 TNFRSF4 TNFSF10 TNFSF8 TNIP1 TNKS TNNI2 TNNT1 TNPO3 TNRC6B TNS1 TNS4 TOB1 TOMM34 TOMM70 TOP2A TOR1A TOR1AIP1 TOR3A TOX TP53 TP53AIP1 TP53BP2 TP53I11 TPD52L2 TPI1 TPK1 TPM1 TPST2 TPX2 TRA2B TRAF3 TRAK2 TRAM2 TRAPPC12 TRAPPC13 TRAPPC3 TRAPPC4 TRAPPC9 TREM2 TRIB1 TRIB3 TRIM13 TRIM15 TRIM2 TRIM21 TRIM23 TRIM25 TRIM28 TRIM3 TRIM32 TRIM45 TRIM46 TRIM62 TRIP12 TRIP13 TRMT13 TRMT2A TRO TROAP TRPM2 TRPS1 TSC2 TSC22D2 TSEN34 TSKU TSLIG3A TSPAN15 TSPAN3 TSPAN31 TSPAN4 TSPAN6 TSPAN7 TSPYL2 TTC1 TTC27 TTI2 TTK TTLL1 TUBA1A TUBB TUBB2B TUBB3 TUBB6 TUSC3 TWF2 TWSG1 TXK TXLNA TXN TXNDC9 TXNL4A TXNRD1 TYK2 TYMP TYMS UBA2 UBA5 UBAP1 UBE2A UBE2C UBE2D3 UBE2L3 UBE2M UBE2S UBE2W UBE2Z UBE3C UBL4A UBP1 UBQLN2 UBXN7 UCHL1 UCK2 UCP2 UGGT2 ULK1 UMPS UNC5C UNG UPK1A UPP1 UQCR11 UQCRH URI1 USO1 USP16 USP19 USP22 USP27X USP49 USP7 UST UTP11 UTP14A UTP20 UTP3 UXT VAMP7 VAPB VASH1 VAT1 VCL VDAC1 VDAC2 VDAC3 VEGFA VEZF1 VGLL4 VIM VKORC1 VLDLR VPS13B VPS26A VPS33B VPS4A VPS51 VRK1 VRK2 VSNL1 VTI1B VWF WARS2 WAS WASF1 WASHC4 WBP4 WDR18 WDR47 WDR48 WDR62 WDR74 WDR77 WDR82 WDTC1 WIPF2 WNK1 WNT7A WWC1 XBP1 XPNPEP1 XPO6 XPO7 XRCC1 XRCC5 XYLT2 YARS2 YBX3 YES1 YIF1A YIPF6 YJU2B YLPM1 YME1L1 YPEL1 YTHDC1 YTHDF2 YY1AP1 ZBED1 ZBED8 ZBP1 ZBTB11 ZBTB16 ZBTB22 ZBTB43 ZC3H11A ZC3H13 ZC3H3 ZDHHC13 ZDHHC24 ZDHHC6 ZDHHC7 ZEB2 ZFAND1 ZFAND3 ZFHX4 ZFP36L2 ZFR2 ZHX2 ZKSCAN4 ZKSCAN7 ZMPSTE24 ZMYM4 ZNF106 ZNF117 ZNF124 ZNF133 ZNF146 ZNF154 ZNF174 ZNF189 ZNF217 ZNF224 ZNF225 ZNF226 ZNF232 ZNF253 ZNF273 ZNF276 ZNF277 ZNF302 ZNF331 ZNF335 ZNF34 ZNF385D ZNF426 ZNF430 ZNF451 ZNF552 ZNF571 ZNF576 ZNF609 ZNF623 ZNF638 ZNF692 ZNF804A ZNHIT1 ZNHIT3 ZNRD2 ZSCAN12 ZSCAN31 ZSCAN32 ZSCAN9 ZSWIM1 ZWINT

Column: Table1.XLSX-target_module_dn_symbol-Unnamed_34
Caption: Click here for additional data file
Genes (2277): A2M AAGAB AAK1 AAMDC AAR2 AARS1 ABAT ABCA8 ABCB7 ABCC1 ABCC8 ABCD1 ABCD2 ABCF3 ABHD10 ABHD14A ABHD17B ABHD2 ABRAXAS2 ACACA ACAD10 ACAT1 ACAT2 ACBD3 ACD ACE ACKR3 ACKR4 ACLY ACO2 ACOT13 ACOT9 ACOX3 ACP3 ACP6 ACSF2 ACSM5 ACTMAP ACTN3 ADA2 ADAM10 ADAM11 ADAM9 ADAMDEC1 ADAMTS6 ADAMTSL2 ADAMTSL4 ADARB1 ADCY3 ADD1 ADGRE5 ADGRL1 ADGRL4 ADH1C ADH5 ADI1 ADIPOR2 ADM ADNP ADO ADPGK ADPRM ADSL ADTRP AFG3L2 AFTPH AGA AGFG1 AGFG2 AGPAT2 AGPAT4 AGPS AGTPBP1 AHCY AHCYL2 AHNAK AIF1 AIFM1 AIMP2 AJAP1 AK2 AKR1B1 AKR7A2 ALAS1 ALDH18A1 ALDH1B1 ALDH1L1 ALDH3A2 ALDH7A1 ALDOA ALG13 ALOXE3 ALPL AMD1 AMIGO2 AMPD2 ANAPC1 ANGEL1 ANGEL2 ANKRD1 ANKRD12 ANKRD2 ANKRD6 ANKZF1 ANP32B ANP32E ANXA2 ANXA4 ANXA7 ANXA9 AP2S1 AP3B1 AP3B2 AP3M2 AP5Z1 APBB1 APBB3 APC2 APEX1 APOBEC2 APOBR APOD APP APPBP2 APRT AR ARAP2 ARF1 ARFIP2 ARHGAP19 ARHGAP26 ARHGAP44 ARHGDIA ARHGEF10L ARHGEF11 ARHGEF5 ARL4C ARL6IP4 ARMCX4 ARNT2 ARPC1B ARPC4 ARPC5 ARPP19 ARRB1 ASB13 ASB6 ASCC1 ASCC3 ASF1B ASPM ASS1 ATF1 ATF6 ATG101 ATG12 ATG14 ATG3 ATG5 ATG7 ATMIN ATN1 ATP11B ATP1A3 ATP1B1 ATP2A3 ATP2B2 ATP2C1 ATP5F1B ATP5F1D ATP5IF1 ATP5MC1 ATP5MF ATP5PB ATP5PD ATP5PF ATP6AP2 ATP6V0D1 ATP6V0E1 ATP6V1B2 ATP6V1D ATP6V1F ATP6V1G1 ATP9A ATR ATRX ATXN2L AUNIP AURKA AURKAIP1 AURKB AXL AZI2 B3GAT1 B4GAT1 BACE2 BAD BANF1 BAP1 BAX BAZ1A BBS9 BCAM BCAP29 BCAP31 BCAS2 BCAT2 BCCIP BCL10 BCL3 BCL6 BCL7B BCL7C BECN1 BEX3 BGN BICDL1 BIN2 BIRC5 BLCAP BLM BLMH BLVRA BLVRB BNC1 BNIP3 BOP1 BORCS6 BPHL BPNT2 BRCA1 BRD3 BRD4 BRD7 BRD8 BRD9 BRF1 BRPF1 BRSK2 BSPRY BST2 BTBD1 BTD BTG2 BUB1 BUD23 C10orf95 C11orf24 C11orf58 C14orf132 C14orf93 C1QB C1QBP C1R C1S C1orf174 C1orf21 C2CD5 C2orf68 C2orf72 C4BPB C5orf15 C6orf47 C6orf62 C9orf78 CA4 CA5B CACNA2D2 CACNB1 CACNB2 CACTIN CAD CADM1 CALCOCO1 CALU CAMK1G CAMK2B CAMLG CAMTA2 CAND1 CANT1 CAPN11 CAPN15 CAPN2 CAPZA2 CARD10 CARD14 CARF CASD1 CASK CASP1 CASP10 CASP5 CASP7 CAST CAT CAV1 CBX7 CCDC102B CCDC121 CCDC134 CCDC177 CCDC47 CCDC81 CCDC85B CCDC92 CCL11 CCL23 CCNA2 CCNB1 CCNB2 CCNC CCND1 CCND3 CCNE1 CCNF CCNI CCPG1 CCR4 CCT4 CCT5 CCT6A CCT7 CD151 CD160 CD164 CD200 CD28 CD3E CD47 CD5 CD69 CD74 CD81 CD83 CD84 CD86 CD93 CDC20 CDC23 CDC25A CDC25B CDC25C CDC42BPA CDC45 CDC6 CDC7 CDCA3 CDCA8 CDK1 CDK19 CDK2AP1 CDK3 CDK7 CDKL3 CDKN1C CDKN2AIP CDKN2D CDKN3 CDR2 CEACAM1 CEACAM6 CEBPB CELSR1 CENPN CEP162 CEP170 CEP192 CEP295 CEP68 CEP72 CEP76 CERS2 CES2 CFAP410 CFAP44 CFAP46 CFAP74 CHAC1 CHD5 CHERP CHI3L1 CHIC2 CHMP3 CHMP4A CHMP7 CHN2 CHPT1 CHSY1 CIAO3 CIDEA CIRBP CITED1 CKAP4 CKAP5 CKS1B CLASP2 CLCA2 CLCA4 CLCN7 CLDN11 CLDN4 CLEC11A CLEC1A CLEC3B CLIC4 CLIC5 CLK4 CLPB CLSTN1 CLSTN3 CLTA CLTC CLTCL1 CLU CMA1 CMC2 CMPK1 CNBP CNDP2 CNIH1 CNKSR2 CNOT7 CNR2 COA1 COA3 COASY COG2 COG4 COL18A1 COL4A2 COL5A2 COL6A1 COL7A1 COL9A3 COLQ COMMD10 COMMD4 COMMD9 COPA COPB2 COPE COPS7A COPS7B COPZ1 CORO1C CORT COTL1 COX15 COX17 COX6B1 COX8A CPLANE1 CPNE3 CPQ CPT1A CRABP2 CRADD CREB1 CREB3 CREBL2 CRELD2 CRIP2 CRK CRLF3 CRMP1 CROT CRYBG2 CRYL1 CRYM CRYZ CSGALNACT2 CSNK1A1 CSNK1E CSNK1G1 CSRP1 CST6 CTF1 CTNND1 CTSC CTSF CTSL CTSO CTSZ CUEDC2 CUL1 CUL2 CUL9 CUTC CYBA CYBB CYP11A1 CYP2D6 CYP4F11 CYTH1 CYTH3 CYTH4 DAG1 DAGLA DAPK2 DBF4 DBF4B DCAF1 DCK DCPS DCTD DCTN1 DCTN3 DCX DDIT4 DDN DDX11 DDX18 DDX39A DDX52 DDX54 DECR1 DECR2 DEK DENND1B DENND1C DENND4B DENR DESI2 DEXI DGCR2 DGKA DHRS12 DHRS3 DHX15 DHX35 DIPK1A DKC1 DKK3 DLD DLEC1 DLGAP5 DMPK DNAH7 DNAI2 DNAI4 DNAJA1 DNAJA3 DNAJB5 DNAJC12 DNAJC7 DNAJC9 DNM1 DNM1L DOC2A DOCK1 DOCK3 DOCK6 DOLK DPF2 DPH2 DPYD DPYSL4 DRC4 DSCC1 DSTYK DTL DTNA DTX3 DUS1L DUSP11 DUSP14 DYM DYNC1H1 DYNC1I2 DYNLL1 DYRK1A DZANK1 E2F3 E2F6 E2F8 EAPP EBAG9 EBNA1BP2 EBP ECH1 ECI2 ECM2 EDC4 EDF1 EDIL3 EDN1 EEF1A1 EEF1D EEIG1 EFCAB14 EGFR EGR2 EIF2AK3 EIF2S2 EIF3B EIF3D EIF3I EIF3K EIF3M EIF4A1 EIF4A2 EIF4B EIF4E EIF4EBP1 EIF5 ELAC2 ELAVL4 ELF1 ELF2 ELL ELL2 ELOVL1 ELOVL5 EMC7 EMC9 EMCN EMP3 ENAH ENDOG ENO1 ENOPH1 ENTPD4 EPB41L1 EPB41L2 EPHA5 EPRS1 EPS8L1 EPS8L2 ERBIN ERCC5 ERG ERG28 ERGIC2 ERICH1 ERMAP ERO1B ESD ETFB ETNK1 ETS1 EVL EXO1 EXOSC4 EXOSC7 EXOSC8 EXT1 EXT2 EXTL1 EYA1 EYA2 EZH1 EZH2 F12 FAAP100 FABP5 FABP6 FAM120A FAM149B1 FAM53C FARS2 FARSA FASTKD1 FBL FBXL18 FBXL7 FBXO21 FBXO22 FBXO38 FBXO46 FBXO5 FBXO7 FBXW4 FCGBP FCGR2A FCGR2B FCGR2C FCHSD2 FCRL2 FDFT1 FEN1 FFAR3 FGFBP1 FGFR2 FHOD1 FIBP FIG4 FILIP1L FKBP10 FKBP11 FKBP15 FKBP1A FKBP3 FKBP4 FKBPL FKRP FLOT2 FLT1 FMO1 FMOD FNDC3A FOSL1 FOXM1 FOXO4 FPGS FPR3 FRMPD1 FRYL FRZB FSTL1 FTSJ1 FTSJ3 FUT1 FXR2 FXYD6 FYCO1 FYN G3BP1 G6PD GAB1 GABPB1 GABRA1 GABRA4 GABRG2 GABRP GADD45A GADD45GIP1 GAK GALE GALNT11 GALNT12 GALNT7 GALT GAMT GAPDH GART GASK1B GATD3 GCA GCH1 GCHFR GDF15 GEMIN2 GEMIN4 GEMIN6 GET1 GET3 GFPT1 GFUS GGH GGNBP2 GGT5 GINS3 GIPC1 GIPC2 GJA1 GJA5 GLB1 GLI2 GLOD4 GLRX GLRX3 GLYR1 GMFB GMNN GNA15 GNAI2 GNAS GNB2 GNB5 GNG10 GNG12 GNG5 GNL3 GNLY GOLT1B GPATCH2L GPATCH3 GPKOW GPM6A GPN1 GPNMB GPR157 GPR171 GPR176 GPR20 GPR3 GPR37L1 GPR4 GPS1 GPSM2 GPX4 GPX7 GRB14 GRB7 GREB1L GRHL2 GRHPR GRIK1 GRIK4 GRIK5 GRM3 GRP GRPEL1 GRSF1 GRTP1 GSPT2 GSS GSTK1 GSTM3 GSTO1 GSTP1 GTF2A2 GTF2E2 GTF2F1 GTF3C5 GTPBP1 GTPBP2 GTPBP4 GTPBP8 GTSE1 GUCY1A1 GUSB H1-0 H1-2 H2AJ H2AX H2AZ1 H6PD HACD2 HADH HADHA HAND2 HAPLN2 HAT1 HBP1 HCFC1R1 HDAC2 HEATR1 HEATR3 HEMK1 HERC3 HERC4 HGH1 HIC2 HIGD1A HIGD2A HIPK2 HIPK3 HK1 HK3 HLTF HMG20B HMGA1 HMGB2 HMGCR HMGCS1 HMGN2 HMGN5 HMMR HNRNPA1 HNRNPA2B1 HNRNPAB HNRNPH1 HNRNPR HOOK2 HOXB2 HOXD9 HPF1 HPRT1 HRH3 HSD17B12 HSD17B7 HSF1 HSF2 HSP90AA1 HSP90B1 HSPA14 HSPA4 HSPA9 HSPB1 HSPB3 HSPBP1 HSPD1 HSPE1 HTR1E HYAL1 HYOU1 IARS1 IARS2 IBTK ICAM5 ICMT ICOSLG IDH1 IDO1 IDUA IER3 IFITM3 IFNGR1 IFRD2 IFT52 IGF2BP2 IGF2R IGFBP4 IGSF6 IGSF9B IL10RA IL10RB IL12RB2 IL17RC IL1B IL22RA1 IL24 IL2RA IL32 IL36RN IL4R ILK IMP3 IMPDH2 INPP5J INSR INTS8 INVS IPO13 IPO5 IPO7 IQSEC3 IRAG2 IRS1 ISOC1 ITGA1 ITGA8 ITGAE ITGB1 ITGB1BP1 ITGB2 ITGB4 ITIH2 ITPKA ITPKC ITPR3 ITSN1 JADE1 JAG1 JCAD JMJD6 JPT1 JTB KATNBL1 KBTBD11 KCNC4 KCNH6 KCNIP2 KCNK12 KCNMB2 KCNMB3 KCNMB4 KCTD13 KCTD17 KCTD9 KDELR2 KDM1A KDM2A KDM3A KDM5A KDM6A KDR KEAP1 KHDRBS2 KHSRP KIAA0040 KIF13B KIF15 KIF17 KIF18B KIF1B KIF20A KIF20B KIF2C KIF4A KIN KLF11 KLF3 KLF8 KLHDC2 KLHDC4 KLHL23 KLHL26 KRT10 KRT16 KRT32 KRT6A KRT8 LAD1 LAGE3 LAMA4 LAMC1 LAMTOR3 LANCL1 LAP3 LAPTM4B LARP4 LARS2 LASP1 LBR LCK LDB3 LDOC1 LEP LETM1 LETMD1 LGALS4 LGI1 LHFPL6 LIG1 LIG3 LILRA5 LILRB5 LIN37 LINS1 LMAN2 LMAN2L LMCD1 LMF1 LMNB1 LONP1 LOXL1 LPAR6 LPGAT1 LRFN3 LRIF1 LRP10 LRP12 LRP3 LRRC20 LRRC32 LRRC8E LRRK1 LRRN2 LRRTM4 LSAMP LSM1 LSM4 LSM5 LSM6 LSM8 LTA4H LUC7L3 LUM LY9 LYPLA1 LYVE1 LYZ MADD MAGED1 MAGEL2 MAGOHB MALT1 MAML1 MAOA MAP2K2 MAP2K3 MAP2K7 MAP3K13 MAP6D1 MAP7 MAPK1 MAPK1IP1L MAPK3 MAPK8IP2 MAPK9 MAPKAPK2 MAPKAPK5 MAPRE3 MAT2A MATCAP2 MAZ MBD1 MBOAT7 MC4R MCAT MCF2 MCM3 MCM5 MCM7 MCM9 MCPH1 MCUR1 MDH1 MDM4 MEAF6 MECP2 MED1 MED12 MED14 MED17 MED22 MED24 MED25 MED6 MED8 MEGF6 MEGF9 MEIS2 MEPCE MEST METAP1 METRN METTL1 METTL25B METTL9 MFF MGST2 MICALL1 MICALL2 MICB MIER2 MIF MINAR1 MKI67 MKLN1 MKNK1 MKRN2 MLEC MLPH MLX MMADHC MMP16 MMP17 MMP2 MMP24 MMP27 MMP3 MMUT MNAT1 MOB1A MOB3B MOCS1 MOGS MPC2 MPG MPST MPZL1 MR1 MRAS MRPL12 MRPL15 MRPL17 MRPL19 MRPL39 MRPL42 MRPL46 MRPL48 MRPS12 MRPS16 MRPS2 MRPS28 MRPS30 MRPS33 MRPS34 MRPS7 MRTO4 MSL2 MSMO1 MSN MSR1 MSRB2 MT1M MTA1 MTERF1 MTERF3 MTG1 MTHFD1 MTHFD2 MTHFS MTM1 MTNAP1 MTOR MTREX MXRA8 MYBL2 MYC MYCBP MYCBP2 MYCT1 MYD88 MYDGF MYF5 MYH7B MYL12B MYL4 MYO1C MYO1D MYO1F MYRIP N4BP2L1 NAA50 NAB1 NABP2 NAE1 NAGA NAGK NAGLU NALF1 NAP1L1 NAP1L3 NAPA NASP NAT1 NCAPD2 NCAPG NCAPG2 NCBP3 NCF4 NCLN NCOA4 NCR3 NDUFA3 NDUFAB1 NDUFAF4 NDUFB2 NDUFB3 NDUFB6 NDUFB7 NDUFS8 NDUFV1 NDUFV2 NEB NEDD4 NEK11 NEK7 NELFCD NELL2 NENF NET1 NETO2 NEUROD2 NF1 NFE2L2 NFIL3 NFKB1 NFKBIE NFYB NHLH2 NHLRC2 NIBAN1 NIF3L1 NIN NINL NIPAL2 NIPBL NIPSNAP1 NISCH NIT2 NME4 NMRK1 NMT1 NOL11 NOL3 NOL8 NOLC1 NOP2 NOP56 NOSIP NPC2 NPEPL1 NPEPPS NPIPA1 NPL NR2C2 NR2F6 NRAS NRBF2 NRDC NRIP1 NRIP3 NRP2 NRXN1 NSD2 NTAQ1 NTM NUCB2 NUCKS1 NUDCD3 NUDT1 NUDT9 NUP107 NUP160 NUP188 NUP205 NUP210 NUP42 NUP54 NUP62 NUP85 NUP88 NUP93 NUP98 NUSAP1 NVL NXPH4 OARD1 OFD1 OIP5 OLFML1 OMD OPN3 OPTN OR12D3 ORC1 ORMDL2 OS9 OSBPL10 OSER1 OTUB1 OXA1L OXLD1 PABPC4 PACC1 PACS1 PAFAH1B3 PAICS PAIP2B PAK4 PALS1 PAN2 PAOX PAPOLG PAQR3 PAQR4 PAQR6 PARP1 PARP11 PARP2 PARP3 PATZ1 PAXBP1 PAXIP1 PBK PBRM1 PBXIP1 PCBD1 PCBP2 PCBP4 PCCB PCDH12 PCDH8 PCDH9 PCF11 PCGF2 PCGF3 PCLAF PCM1 PCMT1 PCNA PCNP PCNT PCNX1 PCSK2 PCSK6 PCYT1A PCYT1B PDCD1LG2 PDCL PDE1B PDE7B PDE8A PDHX PDIA2 PDIA5 PDLIM2 PDPR PDSS1 PDZD2 PDZD7 PDZRN3 PEBP1 PEMT PER3 PES1 PEX16 PEX5L PFAS PFDN4 PFKFB4 PFKP PFN1 PGAM1 PGF PGLS PGM1 PGP PGRMC1 PGS1 PHACTR4 PHB2 PHC2 PHF24 PHF3 PHGDH PHKB PI4KA PIAS3 PIEZO2 PIGR PIGT PIGV PIK3C3 PIN1 PIP4K2B PITPNM1 PITRM1 PJA2 PKIG PKM PKN1 PLA2G4A PLA2R1 PLAGL2 PLAT PLCG2 PLEKHG3 PLEKHM1 PLK1 PLLP PLN PLOD3 PLPP3 PLPPR2 PLSCR3 PLXNA3 PLXNB3 PMAIP1 PMEPA1 PMF1 PML PMM2 PMPCA PMPCB PMS1 PNKP PNMA1 PNO1 PNP PNPO PNRC1 POLA2 POLD2 POLR1D POLR1F POLR2D POLR2H POLR2I POLR2K POLR2L POLR3D POLR3F POLR3K POP4 PPA1 PPCS PPIA PPIE PPIH PPIL2 PPM1G PPOX PPP1CA PPP1CC PPP1R10 PPP1R12A PPP1R13L PPP1R15A PPP1R37 PPP2R1A PPP2R2A PPP2R2B PPP2R3C PPP2R5C PPP4R1 PPRC1 PRAF2 PRDX1 PRDX3 PRIM2 PRKACA PRKCG PRKG1 PRKN PRMT1 PRODH PRORP PROX1 PRPF4 PRPS1 PRR5L PRR7 PRRX2 PRSS23 PRSS3 PRSS53 PRSS8 PRUNE2 PSAT1 PSIP1 PSMA7 PSMB3 PSMB8 PSMC1 PSMC3 PSMD13 PSMD14 PSMD2 PSMD4 PSMD8 PSME1 PSME2 PSME3IP1 PSMG1 PSMG2 PTCH2 PTK2 PTK2B PTPA PTPN1 PTPN2 PTPN22 PTPN6 PTPRK PTPRO PTTG1 PUF60 PUM3 PWP1 PXMP2 PXN PYCR1 PYGB PYGL QDPR QRSL1 QTRT2 R3HCC1L RAB11FIP2 RAB11FIP5 RAB15 RAB36 RAB3GAP2 RAB4A RAB6B RABAC1 RABEP2 RABEPK RABL3 RACGAP1 RAD23A RAD9A RAE1 RAF1 RALA RALGAPA1 RALY RALYL RAMP3 RAN RANBP17 RANBP2 RANBP3 RANBP6 RAP1A RAP1GAP RARRES2 RARS1 RASA1 RBBP4 RBKS RBM10 RBM12B RBM14 RBM15B RBM23 RBM28 RBM3 RBM34 RBM39 RBM42 RBM8A RBPMS RC3H2 RCAN3 RCBTB2 RCHY1 RCN1 RCN2 RCN3 RECK REEP4 REL RENBP REPIN1 RETREG3 REV1 RFC2 RFC3 RFNG RFTN1 RFXANK RGCC RGL2 RGS11 RGS16 RGS2 RHEB RHOA RHOBTB3 RHOC RIMS1 RIPK2 RIPOR1 RIPOR2 RITA1 RLF RMDN1 RMI1 RNASEH2A RNF11 RNF115 RNF121 RNF122 RNF128 RNF130 RNF138 RNF141 RNF146 RNF31 RNF8 RNFT2 RNMT RNPS1 ROBO3 ROGDI RPA1 RPAP1 RPIA RPL10A RPL11 RPL12 RPL13 RPL14 RPL15 RPL18 RPL24 RPL27 RPL3 RPL30 RPL32 RPL34 RPL35A RPL36 RPL36AL RPL37 RPL37A RPL5 RPL6 RPLP0 RPLP1 RPLP2 RPN1 RPRD1A RPS15A RPS19 RPS20 RPS21 RPS23 RPS27 RPS27L RPS3 RPS4Y1 RPS6KA1 RPS8 RRAGA RRBP1 RREB1 RRM1 RRP15 RRP1B RRP9 RSBN1 RSL24D1 RTN4 RTRAF RUFY1 RUFY3 RUNDC3B RUNX1T1 RUNX2 RUVBL1 RWDD1 RXRA RXRG RXYLT1 RYR2 S100A10 S100A11 S100A13 S100A4 S100A6 S100A8 S1PR5 SACM1L SAR1A SARAF SASH3 SAV1 SCAF8 SCAND1 SCARB1 SCARF1 SCGB1D2 SCGN SCMH1 SCN4A SCN8A SCP2 SCRN1 SDC1 SDC4 SDHB SDHC SDS SEC11A SEC14L5 SEC16A SEC23IP SEC24A SEC31B SEC61A1 SEC61B SECISBP2L SELP SEMA3F SEMA4A SEMA4D SEMA6A SENP6 SEPHS1 SEPHS2 SERBP1 SERGEF SERINC3 SERPINB13 SERPINB3 SERPINE2 SETD2 SETX SF3B3 SF3B4 SFN SFPQ SFRP1 SFRP5 SFSWAP SGCB SGPL1 SGSH SH2D3A SH2D4A SH3GLB2 SHB SHCBP1 SHFL SHISAL1 SHOC2 SHQ1 SIAH1 SIGLEC9 SIL1 SIRT4 SIT1 SKAP1 SKAP2 SKIC3 SKIC8 SKP1 SLA SLAMF7 SLAMF8 SLC11A2 SLC12A7 SLC12A9 SLC14A1 SLC15A3 SLC16A10 SLC16A4 SLC19A2 SLC23A2 SLC24A2 SLC25A10 SLC25A12 SLC25A13 SLC25A28 SLC25A37 SLC25A46 SLC25A5 SLC25A6 SLC2A1 SLC2A6 SLC30A9 SLC35A2 SLC35B1 SLC35E2B SLC37A4 SLC3A2 SLC41A3 SLC52A1 SLC5A1 SLC61A1 SLC6A11 SLC6A16 SLC7A4 SLC7A5 SLC8A1 SLC8A2 SLC8B1 SLC9A5 SLCO4A1 SLIRP SLIT3 SLTM SMAGP SMARCC1 SMARCD2 SMC4 SMC5 SMG5 SMIM8 SMNDC1 SMO SMPDL3B SMS SMYD5 SNAPC1 SNAPC2 SNCG SNF8 SNRNP40 SNRPD1 SNRPD3 SNRPE SNRPF SNRPN SNUPN SNW1 SNX16 SNX17 SNX6 SOCS3 SOCS6 SORCS3 SOS1 SOSTDC1 SP1 SP3 SP4 SPAG5 SPAG9 SPARC SPATA20 SPC25 SPCS3 SPDL1 SPG21 SPINT1 SPOCK3 SPRY1 SPTAN1 SPTBN1 SPTBN5 SPTLC2 SQSTM1 SREBF2 SRGAP3 SRM SRPRB SRSF1 SRSF3 SRSF7 SS18L2 SSBP1 SSNA1 ST3GAL6 ST6GALNAC4 STAB1 STARD7 STAU2 STIL STK17A STK17B STK25 STK38L STK39 STMN1 STN1 STON1 STRN STUB1 STUM STXBP1 STXBP2 STYK1 SUCO SULT1A1 SULT1A2 SUPT6H SUPV3L1 SURF1 SUV39H1 SUZ12 SYF2 SYMPK SYNDIG1 SYNGR3 SYNJ2BP SYNRG SYPL1 SYT13 SZRD1 TACC3 TAF10 TAF13 TAF1C TAF1D TAF4B TAF5 TAF6L TARS1 TATDN2 TBC1D12 TBC1D2B TBC1D30 TBC1D4 TBC1D5 TBL2 TBP TBPL1 TBX6 TBXA2R TCEA2 TCEAL4 TCEAL9 TCERG1 TCIRG1 TCL1A TDP1 TEAD3 TEF TEFM TELO2 TEP1 TERF2IP TES TESC TESK1 TFAP2A TFB1M TFB2M TFDP1 TFPI TFPI2 TGM2 TGOLN2 THADA THAP3 THEMIS2 THOC7 THUMPD2 THY1 TIA1 TIMM13 TIMM8A TIMM9 TIMP1 TIPARP TKT TLCD3A TLE1 TLK1 TLK2 TLR1 TLR2 TM6SF1 TM9SF2 TM9SF3 TMBIM6 TMCO1 TMCO6 TMED10 TMED2 TMED5 TMEFF1 TMEM106B TMEM109 TMEM11 TMEM121 TMEM123 TMEM127 TMEM132A TMEM168 TMEM242 TMEM259 TMEM33 TMEM35A TMEM39B TMEM50A TMEM70 TMEM97 TMSB10 TNFRSF12A TNFRSF1A TNFRSF21 TNIP1 TNIP2 TNMD TNRC6B TNS1 TOMM34 TOMM70 TOP2A TOR1A TOR1AIP1 TOX3 TOX4 TP53 TP53BP1 TP53BP2 TP53I11 TPI1 TPM1 TRABD TRAF5 TRAM2 TRANK1 TRAPPC12 TRAPPC3 TRAPPC4 TRAPPC6A TRIAP1 TRIB1 TRIB3 TRIM21 TRIM23 TRIM26 TRIM31 TRIM46 TRIM62 TRIP10 TRIP12 TRIP13 TRIP6 TRMT1 TRNAU1AP TRO TRPC4 TRPC6 TRPM1 TRPM2 TSC22D1 TSEN34 TSFM TSKU TSPAN3 TSPAN4 TSPAN6 TSPO TSR1 TSSC4 TTC3 TTI1 TTI2 TTK TTLL5 TUBA1B TUBB TUBB2B TUBB3 TUBB4A TUBB4B TUBG1 TUBG2 TUFM TUT1 TVP23B TWF2 TXLNA TXN TXNL4A TXNRD1 TYK2 TYMS U2AF2 UAP1 UBA3 UBA52 UBAP1 UBAP2 UBE2A UBE2C UBE2I UBE2M UBE2O UBE2S UBE2W UBE2Z UBE4B UBIAD1 UBL3 UBL5 UBN1 UBR2 UBR4 UBXN7 UCHL1 UCHL3 UCK2 UCP2 UFC1 UFM1 UGT8 ULK1 UMPS UNC119B UNC45A UNC50 UNC5B UNG UPF3A UQCC1 UQCR10 UQCRC1 UQCRQ URGCP UROD USE1 USP1 USP12 USP13 USP19 USP2 USP22 USP27X USP34 USP7 UTP11 UTP3 UVRAG VAC14 VAMP1 VAMP5 VAT1 VDAC1 VEGFA VKORC1 VPS13B VPS13D VPS33A VPS35L VPS4A VPS53 VRK1 VTI1B WARS1 WARS2 WAS WASF2 WASHC3 WASHC4 WASL WBP4 WDFY3 WDR1 WDR11 WDR12 WDR19 WDR4 WDR41 WDR45B WDR55 WDR6 WDR70 WEE1 WFS1 WIPF2 WIPI1 WSB1 WWC2 WWOX XBP1 XCL1 XPNPEP1 XPO1 XPO7 XPOT XRCC5 YBX1 YIF1A YIPF6 YKT6 YLPM1 YME1L1 YOD1 YPEL5 YTHDF1 YTHDF2 YWHAB ZAP70 ZBBX ZBED4 ZBED8 ZBP1 ZBTB24 ZBTB32 ZBTB38 ZBTB7A ZBTB7B ZC3H11A ZC3H12A ZDHHC18 ZFP36 ZFP36L2 ZFPL1 ZFR2 ZFX ZKSCAN8 ZMIZ1 ZMPSTE24 ZMYM3 ZNF112 ZNF117 ZNF132 ZNF146 ZNF180 ZNF197 ZNF202 ZNF222 ZNF232 ZNF234 ZNF318 ZNF329 ZNF391 ZNF395 ZNF432 ZNF44 ZNF442 ZNF468 ZNF484 ZNF506 ZNF536 ZNF609 ZNF652 ZNF668 ZNF696 ZNF74 ZNF75D ZNF76 ZNF768 ZNF770 ZNF79 ZNF821 ZNF93 ZNHIT1 ZNHIT3 ZNRD2 ZSCAN12 ZWINT ZXDC
